Paper: PMC10128035
Gene lists read by software from the paper's tables and supplementary files (Rummagene). Names were converted to human gene symbols, whatever the organism studied; row order is not kept.

Column: Table2.XLSX-Sheet1-Unnamed_1
Caption: Click here for additional data file
Genes (39): ACADS, ACTA2, COL1A1, COL1A2, AGL, ACTA1, ACADVL, COL11A1, AAAS, ACADM, CDON, ADA, AFG3L2, AHCY, CUX2, ABCC8, DEPDC5, ACAD9, BEST1, AGPS, ARID1B, AGBL1, CDH2, AGXT, COL2A1, ACE, CLCN1, CACNA1A, ABCA4, AGA, CNOT1, ACOX1, ADGRG1, COL4A2, COL10A1, COL6A1, ADAMTSL2, ABCB11, ACAT1

Column: Table2.XLSX-Sheet1-Unnamed_2
Caption: Click here for additional data file
Genes (39): EDAR, EFTUD2, ALG6, FGG, GABBR2, ATP7B, FLNB, AHI1, FLT4, ALDH3A2, ATM, AMT, FLG, FGFR2, EHMT1, FGFR3, AMACR, FOXP1, ATP8B1, DEPDC5, EPCAM, ASPA, ASS1, GANAB, ALDH5A1, ARSA, EP300, AIPL1, ALPL, AIRE, ALDOB, EXT2, ARG1, ASL, ARSB, ALDH4A1, FBN1, FBN2, DNM1

Column: Table2.XLSX-Sheet1-Unnamed_3
Caption: Click here for additional data file
Genes (39): CDH23, GRIA4, BBS10, KRT9, ATR, BCKDHB, KCNQ1, KCNC1, CHAT, CFTR, GNB1, CBS, KRT10, BTD, GLI3, KRT1, GRIN2A, GRIN2B, CAPN3, KCNT2, BCS1L, CEP290, GHR, GNAO1, HCN2, KMT2D, MTRFR, KIF1A, KRT6A, BCKDHA, ATPAF2, CC2D2A, BBS1, HDAC4, CHRNE, BLM, JAG1, CHRNA1, BBS2

Column: Table2.XLSX-Sheet1-Unnamed_4
Caption: Click here for additional data file
Genes (40): CPS1, NF2, NOTCH1, CPT2, CPT1A, COL4A3, CSTB, MSH2, MYH3, CYP27A1, CLRN1, MYH11, DBT, NIPBL, MUC1, CLN3, MYT1L, MSH6, COL4A4, CTNS, PKD1, PHOX2B, CTSK, PIEZO1, NAA15, CYP4V2, CLN6, CLN8, CYBA, MYH6, CLN5, NF1, MPZ, LAMA4, PKD2, MSX2, COL7A1, CYP1B1, PAFAH1B1, COX15

Column: Table2.XLSX-Sheet1-Unnamed_5
Caption: Click here for additional data file
Genes (40): SOX11, EVC2, ETFA, TNNI3, TSC1, EIF2B5, ETFDH, EPM2A, DHDDS, DLAT, DLD, ERBB3, DPYD, SCN2A, TBX1, POLR2A, DOK7, TNNT2, F2, ELP1, ETHE1, TSC2, SON, DUOXA2, RB1, PTCH1, TCF12, SCN1A, SALL1, DYSF, ETFB, TP63, DHCR7, RET, ENPP1, EMD, SETBP1, TGFBI, SOS2, PRRT2

Column: Table2.XLSX-Sheet1-Unnamed_6
Caption: Click here for additional data file
Genes (20): GJB2, GCDH, FGA, FAH, FANCA, GALNS, FECH, FKTN, GBA1, GJA1, GAA, GBE1, G6PC1, FANCC, HYCC1, FH, GALC, GALT, FUCA1, FOXN1

Column: Table2.XLSX-Sheet1-Unnamed_7
Caption: Click here for additional data file
Genes (20): GSS, HBB, GJB6, GLIS3, GNPTAB, HBA2, HEXA, GJC2, GRHPR, HAX1, GLB1, GLDC, GLE1, GNS, HBA1, GUSB, GNMT, HESX1, HEXB, HADHA

Column: Table2.XLSX-Sheet1-Unnamed_8
Caption: Click here for additional data file
Genes (20): INSR, HPS1, KCNJ11, HGSNAT, ITGA6, IFT80, HSD17B4, KCTD7, HJV, LAMB3, LAMA3, IDUA, LHX3, IGF1, HYLS1, ITGB4, HLCS, IVD, HPS3, HMGCL

Column: Table2.XLSX-Sheet1-Unnamed_9
Caption: Click here for additional data file
Genes (20): MLC1, MMAA, MARS2, MFSD8, LIPA, MAN2B1, MCCC2, MMACHC, MMADHC, MPC1, MCOLN1, MEFV, LRPPRC, MPI, LYST, MMAB, MMUT, LIAS, LMNA, MPL

Column: Table2.XLSX-Sheet1-Unnamed_10
Caption: Click here for additional data file
Genes (20): NAGS, NPC2, NEUROG3, NPHP1, MYO7A, NEB, NTRK1, MTTP, NPC1, NPHS1, NPHP3, NAGLU, NPHS2, NPHP4, NHLRC1, NDUFS1, NFU1, NEU1, OCA2, NBN

Column: Table2.XLSX-Sheet1-Unnamed_11
Caption: Click here for additional data file
Genes (20): PCDH15, PEX7, PDHB, PEX2, PNPO, PLEC, PLG, PAH, PHGDH, PLA2G6, PCCB, OTOF, PEX1, PMM2, PKHD1, PEX6, PLCE1, PDHX, PC, PCCA

Column: Table2.XLSX-Sheet1-Unnamed_12
Caption: Click here for additional data file
Genes (20): PYGL, PROP1, PTS, PREPL, SDHA, POU1F1, SERAC1, PPT1, SCO2, SBDS, RAPSN, PRF1, POLG, SACS, SDHAF1, SCNN1A, SFTPB, RARS2, PSAP, SARS2

Column: Table2.XLSX-Sheet1-Unnamed_13
Caption: Click here for additional data file
Genes (20): SLC12A3, SLC45A2, SLC22A5, SLC17A5, SLC3A1, SLC37A4, SLC25A15, SLC26A2, SLC25A13, SLC25A22, SGSH, SLC12A6, SLC19A3, SGCG, SLC25A3, SGCA, SLC7A7, SLC12A1, SGCB, SLC26A4

Column: Table2.XLSX-Sheet1-Unnamed_14
Caption: Click here for additional data file
Genes (20): TCTN3, STAR, TTC19, SNAP29, TH, SUOX, SMPD1, TBCE, TPK1, TMEM70, SMN2, SUMF1, TMEM216, TSHB, TSEN54, TGM1, SMN1, TPP1, TFR2, SURF1

Column: Table2.XLSX-Sheet1-Unnamed_15
Caption: Click here for additional data file
Genes (14): UNC13D, UROS, VLDLR, TYR, XPA, USH1C, UQCRQ, UGT1A1, VPS33B, TWNK, USH2A, TTPA, UBE3A, VPS13B
